Source: Rummagene, which extracts columns of genes from supplementary tables. Genes are given as human symbols even where the study used another organism, and not in the table's order.

Genes (16): ESRP2 CLTC NPHP1 TBP LEF1 RAC1 FGFR2 ENAH SPAG9 NT5C2 SLK ESRP1 GRHL1 GAPDH SCRIB CD44
Column: MOL2-16-630-s002.xlsx-S1_Primers-Unnamed_1
Caption: site and a reverse primer containing an EcoRV site plus a FLAG tag (Table **S1**)  Table S1. Oligonucleotide primers used for PCR. Table S2. MCIP hits and filtering. Table S3. Pyrosequencing assays. Table S4. MCIP hits GO analysis. Table S5. Properties of tumours used in Fig. S8. Table S6. Skipped exons (SE) identified with rMATs. Table S7. Mutually exclusive exons (MXE) identified with rMATS. Table S8. Retained introns (RI) identified with rMATS. Table S9. GO analysis of all genes identified with rMATS from RNA‐seq data; Mutually exclusive exons (MXE), Retained introns (RI) and Skipped exons (SE). Table S10. Putative ESRP2 targets  Click here for additional data file

Genes (203): ATP6V0A4 LRCH1 FERD3L CHST2 WRAP73 HOXB6 COL16A1 BSCL2 NR4A3 ATP2A1 HAAO VASH1 QNG1 ACCS ABT1 PPRC1 CCKAR MSC TMEM106A GDNF NRGN NUP155 SGPP2 AQP6 USP4 H3C8 TBX5 LPIN3 RAP1GAP TRIM59 KIT PDE4DIP PPFIBP2 CSPG5 ITGA8 FOXD4L3 MACROH2A1 PPP1R13L VAX2 ZNF688 CDC14B ZNF154 PHETA2 CH25H PAX6 PCBP1 HPSE2 FLT1 TWIST1 VWA2 HCK CYP26C1 GNRH2 APCDD1 PXMP2 DUOX2 CCK COL21A1 SLC15A3 GRIK2 AKAP12 IRF6 KCNC3 HSPB2 TTC14 CNMD NKX2-5 MYF5 HLX TMEM139 USP20 ABHD10 HOXC4 PIP4K2A DLX1 CDH9 HAS2 WNT9B TCF7 EPHX3 NKX2-8 TBXT ST8SIA4 H4C1 AKIP1 COL7A1 CIMIP1 CXXC5 MT1G CHAT KCNK2 TBR1 H3C10 PCDH20 CHCHD5 FOXA2 GPRC5B HSPA1A SFRP1 HSPA1L GFM1 ADCY1 OTX2 KCNA4 SMIM43 ADAMTS1 HOXC10 ZXDC H2AJ UGT3A1 EFEMP1 OBSCN DUOXA1 PAX9 MATN2 MSX1 PTPRA BDNF CLDN4 OLIG3 PRTFDC1 NEUROD1 H2BC12 GRHL2 CFTR TOGARAM1 TRIM45 ABCC8 CTF1 HSPA1B CNTNAP1 PTEN DLX5 HOXC13 TSPAN5 FOXD4L1 ESRP2 SCG5 TFAP2C GAD1 TP73 HAPLN1 WNT1 GPSM3 VGLL2 PAX7 PHOX2A PCDHGA2 IGSF1 WT1 KL PTTG1IP RWDD3 SLFN13 SYNGR4 EPB41 UBE2E2 PRDM8 TBX20 ST8SIA2 NCAM2 ZNF875 COL12A1 KIF12 MLNR DCBLD1 FOXQ1 TRPM3 RAET1L RBP4 LHX8 TLX3 CCRL2 SIX6 GNG4 PLEKHA2 TACSTD2 SGIP1 CLSTN1 TMEM143 MN1 CALCB CACYBP GRK3 TSPEAR FBXW10 FOXD4 BMP7 C3orf62 NRCAM WDR1 ALX4 MT1H TMEM125 HTRA4 GDF7 SPSB4 GJB6 CCDC102A FOXE1 EREG TRIB2 CAPS2
Column: MOL2-16-630-s002.xlsx-S2_MCIP_hits_and_filtering-Supplementary_table_S2_MCIP_hits_and_filtering

Genes (1451): RNF121 SOX14 LGI3 HPSE2 CHD5 RAB40B SIX2 UCP1 LRATD1 MORF4L2 DLX3 MGARP CGB8 HOXD3 GCC1 ASAH1 NCAM1 AVPR1B MAFB CLEC14A SLC26A4 TNFRSF11A CYP26C1 SHISA2 RGS9BP SF3A2 ANOS1 SMPD3 ELOVL2 IGFBP3 RIMS4 HYOU1 HLA-B FOXD4L1 SMOC2 NTNG2 EDEM2 TLE2 NKX2-2 NAV2 DPP6 OTOP2 EEF1D ZMYND11 GPR27 ANKRD11 EN1 AMPH TBL1X H4C8 IL11 ULBP1 COL8A1 GRK3 DMRT1 LRFN2 CADM3 SLC32A1 FLI1 SLC10A4 GDF7 POU4F2 MAPT NOVA2 USH1G COL12A1 HOXB13 SLC30A4 IGSF21 HOXA1 WT1 VSX1 GPM6B OLIG1 PPP1R13B FOXL2 LMO1 DLK1 POU3F2 CDH4 C1orf122 PARD3B NEFH SHC4 HIC1 HOXA2 CA7 PIGZ DACH1 NGF RIPOR1 RBM24 VSTM4 KLHL13 TBCB KCTD3 SLC9A2 GREB1L CRH SYT6 TMEM26 NR2F2 NDRG1 INSM1 H2BC17 CHRDL2 PYY RBP7 TUBA4A ANKRD35 VGF CYP2A7 VSX2 FOXQ1 IHH GPC4 ZCCHC2 SCRN1 HPCAL1 SLIT3 NOL4 FNDC5 RBBP7 HTR1E MDGA1 MLNR EGFR CA10 AMOT HTRA3 RIMKLA DRD4 IRX5 SLIT2 HEYL CALCR ESAM ASTN1 PHLDB1 SLC46A2 GRHL3 DCLK1 OLIG3 XYLT1 COMMD3 HR KCNK2 MT1B GSX1 SFRP5 OCA2 GFI1 CCN2 SLIT1 PKNOX2 CACNA1D GPC5 ZIC2 PRAC1 GATA3 CUEDC1 FARSA RNF152 HOXD4 ZNF711 RAB9B ASXL1 RASGEF1C ELAPOR1 BNC1 MT1X SLC1A4 SRRM4 H4C3 HOXA3 PLLP FBP1 PDZD2 H2AC13 STMN2 SPATA18 LTK AUTS2 NEUROG3 SGPP2 VDR TCEAL1 IGFBP7 KCNK12 BMP3 THBD RTL4 IL15RA ADRA1A EVA1C RNPEPL1 PLP1 RYR3 MAPK4 NEUROD2 ATOH8 LONRF3 SOD3 H3C6 GHSR SLC16A11 OSBP2 HTR6 H4C12 PHOX2A NRCAM FOXD3 MCOLN3 CALCA RAB32 SFRP1 H2AC11 WNT11 H3C7 PCDH11Y DDX25 TRIM9 PRKAG2 ADAM12 PPM1E SLC6A20 ASIC1 C1QTNF5 FOXO4 ADAM15 PRMT8 PRSS12 RAB33A CYP4X1 PRICKLE1 APBB1IP PLXND1 KCNV1 FAM167A H3C10 AMN ISL1 HTR7 ENTPD3 PRKCE LRRC8C TCEA3 TRPC5 ELAVL2 TTLL9 NIBAN1 ZNF517 SPTB GBX2 ALOX15 PLEC ADARB2 MRPS18B CEBPD HOXA13 OLIG2 RNF128 HCN4 PLS3 DSP H3C1 GRIA2 GPC3 H2BC12 SV2B SORCS1 ADGRG6 TM6SF1 CASZ1 OGFRL1 HSPA1A SPON1 NRG1 ARID1A NRK CBX4 SYT12 RAX ZIC4 SLC30A3 CLIP4 TRIM67 ZFHX3 THSD1 SLITRK4 RPS6KA6 SHH PLA2G7 H2AC12 DGCR6 CENPL ZAR1 MLPH EBF1 COL4A5 KCNH1 PARD3 ELF4 NEURL1 H3C8 KCNA5 CRABP1 ATP1A3 RAB6C DKK1 STX1A ZNF335 TBX2 KCNS2 BHLHE23 ADGRA2 SOX8 PHF3 CD44 TLL1 CDH13 ASCL4 METRNL PLEKHJ1 MMP2 HSPA6 BARX1 HTR1B ZCCHC12 OTOP1 PRKCH PIR IRX4 HLF HBA2 KCNC2 GRK5 ADAMTS18 FBN2 LY6H SPAG6 PITX1 E2F4 ZFYVE28 GPR101 NOS1 MICB GABRB2 HSPA4L ADAMTSL3 INTU FAM163A NPY1R HNRNPM CMTM2 HOXC5 TTLL7 BHLHE22 KCNK3 PMP22 EPAS1 SECTM1 ABCA8 RASL10A KLHDC1 CSMD1 CD8A REEP1 SFRP4 POU4F1 HS3ST4 DSCAML1 KCNJ9 FGF3 PHYHIPL MT1A RTN4RL2 COL25A1 HTRA1 THBS2 NTRK1 NKX2-3 DDAH1 TNFSF9 TRHDE LBH DIO3 H2BC13 TBX21 FOXC1 GPR158 KCNA3 DPF3 NEUROG2 NPAS2 SQOR KCNH3 SPTBN4 ADGRB2 TWIST1 CACNA1E GSN GRIK1 DLK2 CUZD1 PAQR5 RGCC DLGAP5 EVX1 CLCN5 IRS4 KCNF1 PADI2 GPR6 H3C2 LIPG NEXMIF CLIC6 GRID1 CRMP1 FOXD4L3 PCDH11X GAD2 NHS CDC7 CIART SIX1 NKX2-5 HOXC4 WNT7A TSLP TMOD2 EMX1 SSBP4 GPR88 MAP3K3 NOTCH2 NEGR1 NFIC LYPD1 H4C16 HOXB8 CSNK1E YAF2 CD38 ANKRD9 PIGV BMP6 FGF10 NPAS1 LRRC3B HOXA9 WNT2 MSC DUSP8 CCBE1 RIPK4 CYP2A6 HPSE HTRA4 BARHL2 C1orf115 FUCA1 EDN3 GALNT16 GRM3 HBA1 CBR3 ABCC3 ST3GAL6 URI1 BRINP2 CNTFR NBL1 RORB FGF13 B4GALT6 DUSP4 ANKRD20A1 HOXB2 PRDM12 ITPKA CDKN2C RFX6 ZEB2 FEZF2 SOX3 COL2A1 WNT1 SLCO5A1 RBP4 GPR26 NDUFA13 MEIS1 PARP12 SUSD4 PTGER2 CSMD2 KCNK4 EN2 NRGN GATA2 FRAT1 MYF6 ICAM5 KCNQ3 KCNK17 SLITRK1 CSF1 MEOX2 UNC5B PAPOLA PARM1 NKPD1 DCHS2 POU3F1 LHX5 SYTL4 OPRD1 BMAL1 GRIN3A ELOVL3 SLC18A3 CCDC170 FOXD2 CBX8 STK32B PCGF5 CHRDL1 H2AC18 FOXB1 RARA ADCY4 GALNT18 CLXN ACTL6B HOXA4 OSR2 FOXA2 PNRC2 BMX MID1 GLIPR2 MTM1 MAP6 GRIN2B H4C2 NOC2L SLC35G1 PIP5K1B STEAP4 SLC24A4 BCAN SNCAIP KCNK13 SHQ1 COX6B2 DLX2 FOS OTX1 AJUBA SIM1 GPR174 ISL2 GHR PTGFR RSPO3 SLC8A3 SLC35F3 KLHL1 COMP DNER DUOX1 GATA6 KCNJ3 HLA-A OPRK1 CFTR LYSMD2 FBXO3 ILDR2 BCL2L10 HOXB3 KY KCNS3 HMX3 AMMECR1 SATB2 CNNM2 CAV2 DCC LRCH2 CRHBP SHOX2 DLC1 HOXD12 RSL1D1 PCSK1N SPON2 TMEM59L CHDH LETM2 PTPRN2 NOG PLPPR4 IRX1 GPR150 KCND3 CXCL1 FRMD3 MAB21L2 CNNM1 AGAP2 CA3 CYP2A13 AHR PAX6 CLTRN ERBB4 PDX1 PRUNE2 KCNQ5 PCDH10 DGKG CLEC4G CDX2 GABRG3 SLITRK5 CDC50B POLR2I NKX3-2 LPL POPDC1 FZD10 LRBA FOXD4L4 MKX WNT5B SLC1A2 CTNND2 CHN2 TNFRSF1B LAMB1 TMEFF2 MYO5B GDF6 CDT1 ZNF436 KCNQ1 HOXD11 GAST NPNT RASSF5 NRXN1 IL10RA GALNT10 TFAP2E HNF1B FZD1 FOXJ1 CACNB3 SCP2 MED31 RASGRF1 CEMIP TBX5 GDNF NPR3 NTRK3 MADCAM1 HRK SELENOS FOXL1 CDX4 GRIN2D ONECUT2 HS3ST3B1 H4C4 IL20RA TAC1 PTGER4 DRD5 FAM43B INSRR COL4A6 IL17RB MLXIPL BRINP3 RFX4 GPR137B VIPR2 NOXO1 EPHA5 HOXD8 DHH JMJD1C CD34 FUT4 TIGD5 OSR1 FAM78A LMX1B LHX8 ST8SIA5 SCTR CNTN2 HES5 AMELX SMAD6 ISM2 EPHA10 ADAP2 POLR3GL RAB24 FZD8 HOXA7 H2AX HLA-G CLSTN2 FEV ADAMTS17 ADRB3 LRRC47 PROK2 TLX3 FGF20 HOXD9 ZBTB7A ZIC1 PCSK9 GRM6 TRIM7 OLFML2B ZNF365 HOXC11 ADAM22 GGN BTG4 KLHL17 PAX1 RAMP1 NPHS2 PAX3 NPTX2 SIM2 H4C1 CRLF1 GNG12 PARP8 GNA14 WNT10B WNT6 TLX2 PSD2 TTYH1 HES3 HOXC12 ENTPD2 MT1H TACSTD2 RUNX2 ARID5B NRG2 CYP2J2 CRHR1 CACNB4 SLC6A5 LGR5 PENK SLC17A7 UQCR10 SRD5A2 PITX2 GSTM3 MYB CACNG8 LCORL RDH10 KCNJ5 MSX2 TBX1 FBXO39 SOX17 TOX2 FUCA2 SIX6 BMPR1B FLT3 RXRG CYP26B1 IRF4 ZBTB16 POU3F4 HOXD1 GABBR2 TCEAL8 KCNIP4 CAMK2N1 FRMPD4 CHRNA3 F2R LGALS3 EMX2 CRTAC1 RGS9 H4C14 COLEC12 NPY5R CDH7 CDK5R2 STXBP6 TCF15 GATA5 RASGRF2 KCNH7 NIN ARHGAP6 CAMK2N2 SLC22A3 DCLK2 ALX3 NEUROD1 PTHLH LMOD1 BACH2 B4GALNT2 DPYSL5 MNX1 PTPRT ARL5C PTGER3 ANKRD27 POLE CXCL16 ACADL TBX3 GRB10 GRM7 SLC6A11 NTRK2 KCNA1 SIX3 SPOCK3 DOCK11 TAL1 H4C11 ADRA2A NFIA ALKAL1 NGFR KCNJ2 ESX1 EPS8 HS6ST3 SIDT1 NPPC HOXA6 EPHB3 GSC PHOX2B MAB21L1 FGF5 KCNJ10 P2RX5 TFAP2B RAPGEF4 CXCL12 SCIN BAIAP2 MAPK11 PDGFRA NKX6-1 AATF FBXO25 GFRA1 FERD3L INPP4A KCNIP2 ABCG4 FNDC1 CYP26A1 RAI2 LAMP5 WNT3 EPHX3 CERKL KIAA1191 HS3ST2 CACNA1G HHIP OTUD6B SLCO3A1 BTG2 DLX4 IGFBP1 SCARF2 SDR16C5 IL1RAPL1 CDX1 ROBO3 TFAP2D CTSD LHX2 FFAR4 HOXD13 SEMA4F RASEF FRMPD1 COL27A1 ICAM4 CD99 FAM24B MT3 TP73 TIGD3 SKAP1 NELL1 CREG2 VSIG2 RCSD1 GIMAP5 CH25H CDH23 ADCY8 NKX2-1 EGR4 GPR50 GJD2 ELMOD1 SEMA6D ETV7 HOXC8 DBX2 RGS20 SLC40A1 ULBP2 ITGA11 SLITRK3 NPR1 COL9A2 NEUROG1 GABRA2 NDP DLX5 HMX2 TENT5C NRN1 GSTA4 ARL9 HTR1A GFRA2 SNAP91 KISS1R ESYT3 HHAT MSX1 GSDME HHEX CNRIP1 MEGF11 DUOX2 FIGLA TLL2 ADAMTS5 IMPDH1 H2AC16 CCDC50 CACNA1B PAX8 BLVRB TRPC6 PAPPA AKR7A2 ELAVL3 RGS6 ASIC2 EXOC3L2 PPP1R10 GJB2 FGF9 STK17A NKX3-1 HLA-F HOXB6 PYCARD ANKRD13C MXRA7 MCHR2 HOXA10 LEF1 SORCS3 DMRT2 UPB1 DACH2 DOK6 ITPKB FUT9 ARHGEF7 PDE8B NKD1 C1QL1 ASTN2 CUL4A SLC27A2 ADCYAP1 CYP27B1 DMRTC1 H4C5 DCX H4C13 TRIM28 SIX5 PAX7 ACVR1C PKP1 COLGALT2 MMD2 CTCF ZCCHC14 MECOM SLC66A1 DLL4 ADGRL3 SETD7 CXCL14 CNTNAP5 CGB7 HEY1 ITGA4 CD70 TMEM164 ASCL2 COL24A1 TUBA8 ADAMTS15 TCF21 LHX6 PPP1R14C PDE4DIP FLRT2 CHODL CORO6 H2AC17 MESP1 MAL EYA2 ETFA ABCC8 HSPA1B CRYL1 UNC5C SEMA3B SPOCK2 GUCY2D NR0B1 SHOX H3C4 BMP8A BHLHE41 CRYBA2 SYT7 NTN4 TRADD ELAVL1 SYNE1 WNT16 KAZALD1 SNAI2 TNFRSF25 HOXB7 TSC22D3 NR4A3 KCNC4 ZMAT5 CFAP91 ONECUT1 NKX2-8 BHMT OR8A1 CACNG3 ATP1B3 LAMA3 FOXE3 INHBB ST8SIA2 PDE10A HSPA1L PRKCB KL OVOL1 CHST8 OXCT2 CITED1 PAX9 FBXL8 RASGRP1 CYP1B1 SLC25A27 CHAD VGLL2 H4C9 KLF4 VAX2 CPM NXPH4 RGS10 ERG RHOB TRMO DUSP6 GADD45G SHROOM1 COL19A1 KIRREL3 NKX6-2 PGR RFTN1 CDH6 TCEAL3 GCM2 TACR1 POMC DMRT3 WNT10A SOX21 KLF14 ARID3C GIPC2 IKZF3 ESR1 DKK2 H3C3 TAP1 TSSK6 ADM FOXF2 MAF C1orf94 POU4F3 MGAT5B DYNC1I1 CELF3 SLC26A5 TUBA4B SYT10 EML5 PTF1A DARS2 MLLT3 MAPK8IP2 GDA IL1RAPL2 GPR83 PAX5 GALR2 QRFPR ZACN KLK4 ITIH5 MAGI2 DGKI CADM4 PCDH17 ARHGAP20 HES2 ACSS1 RELN TBR1 GUCY1A2 CR2 PPRC1 SLC30A10 RIPK3 RARRES1 CBLN4 PCDH8 H2AC15 VAX1 ASCL1 ZNF503 PTGDR LHFPL3 FOXE1 TCEAL2 NPAS4 PDE8A IRX3 HPCAL4 TBL3 FXYD7 FGF11 DLX1 EPHA3 SLCO2A1 PTPRU FZD2 NPTX1 PRRT1 WRAP73 GUCY1A1 SDC2 USP3 WNT3A ESPN SLC6A3 GAD1 LRAT NAGS EFNB1 RPS6KA2 SLC30A2 FBXL14 FBLN5 LTBP2 CACNA1A TLX1 VASH1 H3C11 GNAS GABRA4 HOXC9 TMEM65 TMEM185A NR2E1 MOXD1 UAP1L1 TBXAS1 LHX4 B4GALNT1 BARX2 RNF2 LHX3 NGB PRLHR ALX4 GAS7 MPHOSPH6 EGFL6 EPHB1 EEF2 RTL5 OTX2 HOXC6 PODN ST8SIA4 HAP1 WASL SNTB1 FGF8 FOXG1 ATF3 CHRD RIPPLY2 SLC12A5 IGF2 EGR3 PRKD1 ZMYND15 HTR2C ZNF287 SLC35D3 KLHL14 SCD5 TPPP3 TRH SCUBE3 PITX3 BARHL1 H4C6 MAP3K5 GSX2 RTBDN NFIX STC2 PLXNA2 RAB11FIP3 PTGR3 ADRB1 ABCC6 NID2 H1-0 NT5C1A PLXNC1 LRRC71 SOX1 VAV3 PGM5 SCNN1G IL7 INA SLC6A2 ABHD6 SORCS2 CSMD3 CLIC5 BCL2 HSF4 GSC2 SLC5A5 UBE2K TAFA4 SOWAHA SSTR1 PRDM13 KCNAB1 NEFL PRKG1 LRRTM1 AQP5 ARL10 SLCO4A1 GAB3 TMEM54 HES7 HLA-C GNAO1 CDK16 RAB31 CCNA1 SFTPC SLC17A6 SEZ6 SOX5 ST3GAL1 PLCB1 TBXT APBA1 MTSS1 SLC9A3 YRDC TRIM36 C14orf132 FAM89A CD47 TFAP2C IER5L GATM H3C12 GPD1L EBF3 PAX2 ERO1B FBN1 PRDM14 OTP CYP39A1 GPR62 IGFBP5 UCN EPHA4 ALOX5 EFNA3 SRRM2 REPS2 EGR2 SFT2D2 GATA4 PCDHGC4 EIF4E3 OAF DSC3 SCN4B ECEL1 ZFPM1 IRAK3 CTPS2 TRPA1 NRIP3 EPB41L4B CIDEA NRP1 GKAP1 DTNB ABTB2 EYA4 KCNJ6 LBX1 SSTR2 PDE1B EPB41L4A ALOXE3 SH3GL2 DPY19L2 SLITRK2 LRP2 KCNMA1 UPF3A U2AF2 GRIN1 PTAR1 TBC1D1 CYP24A1 COCH RARRES2 IL17D MGLL HOXC13 ATAD3B SRPX2 CRIP1 FOXF1 SOX7 NEFM SLC6A1 HOXB1 WLS PRELID1 LRFN5 GPR12 TGFA LOX TSPAN6 GRIK3 TBX20 TGFB2 EOMES AFF2 OTOP3 CBLN1 PTCHD1 PCSK2 HAND1 TNFRSF9 ACYP2 SNX7 BATF3 FOXA1 JUN SAMD11 HAND2 FEZ1 CYFIP1 TBX22 RIN3 ST8SIA1 CDH11 MAN1C1 ALDH1L1 IL17RA SOX9 DUSP15 MYOD1 CAMK2B SOX10 INSM2 KCNJ4 NTN1 TTPA EFNA1 ATOH1 PXMP2
Column: MOL2-16-630-s002.xlsx-S2_MCIP_hits_and_filtering-Unnamed_2

Genes (271): ARHGEF16 ANO1 CYP51A1 CYB561 MAF1 ADRA2A LAMC1 FJX1 IGSF5 LBP SFRP1 DOC2A IP6K2 CRB3 S1PR3 GNG11 PLXND1 APH1A DSP SUZ12 HDGF SAMD11 HNRNPU SLC1A4 PA2G4 ELL3 LARGE2 NR2F1 PMP22 EFNB2 SIM1 FKTN HES5 THOC1 CNDP2 ASB4 SCD SULF1 TM2D2 NDUFAB1 EMID1 TMEM100 NGFR MARVELD2 CXCL14 KIF26A HPSE PYGL DLL1 CDH5 TIE1 NRARP VSIG8 ETHE1 TES CORO1C MECOM AGPAT1 HEY1 PCSK9 MPPE1 MDK PLAGL2 NRP2 LPAR2 STIMATE TIMP3 SLC68A1 CLDN7 TM6SF1 TUBB2A GALNT10 SPINT1 SGCE SLC37A4 AP1S2 SFT2D2 MFSD2A MARK1 CCND1 MCM3 KIT EMB ZDBF2 LFNG ZSCAN21 OPN3 KCNK5 TMEM97 LGI2 SEMA5A PRSS23 PLPP2 RIPK4 HS3ST3B1 BAMBI PAPSS2 ETF1 BMP4 GLIPR1 PRDM16 TSPAN33 OXTR UBC GRHL1 SVOPL IGFBP7 RASGRP3 LOXL1 ARHGAP29 EPHB1 TECR CYP1B1 TAMALIN EMX2 LAMA1 PON2 SLC4A1 EGFL7 COL6A1 SIN3A DHCR7 PLK1 PTPRU DOCK10 CDC25C PDZD2 SLC39A1 POLR2F PITPNM1 ATP6V0B YWHAZ KCNS3 MYCN PTTG1IP CST3 TOPBP1 PTPN13 ELAVL2 CLN8 CYS1 TMEM178A ADAMTS4 ARHGDIG KCTD13 STAB1 EXOSC8 PRNP CDK18 NOTCH1 SLC12A6 EXOSC6 MYH9 RPL41 BMP2 GPX6 ST14 MPZL2 ZDHHC13 NPY CLDN6 PPP3CB ESRP2 GRB7 YIF1A WFDC2 SLC35A2 MAP3K12 FABP4 PAK1 PSMB1 DPP4 PKP2 TMX3 FREM2 WFS1 LSR STX3 MAT2A SPINT2 CLCF1 TGM2 MORC3 ATL2 ZCCHC12 TNFAIP2 L3MBTL2 FOSL2 ATRNL1 REEP5 TAX1BP1 PEDS1 PITPNB SLC52A1 NR1I4 SH3BP4 PROM1 PLXNB1 ID4 CLCN5 TMEM158 ST6GALNAC2 USP7 PDE2A CREM SLC32A1 SMARCD2 LAMA4 RAB3IP ACSL4 JAG1 FGF8 ATP6V1E1 RPS13 SGPP2 POU3F3 SNAPIN BMF LAMC2 CBLN4 RAB2A PTCD1 PTPRD FGFR2 TMED7 TSPAN13 DSG2 COPB2 TENM4 POFUT2 NPNT CENPA FN1 PDE3B SYK TYRO3 ATP5F1A CDH1 NXF1 CLDN5 LLGL2 EVA1A WNT5B RPL27A RNF128 RASL10A CCNB1 ACER3 EML5 PCBD1 TMEM39B LMAN1 MSMO1 HDGFL3 S100A16 G0S2 SEMA5B TRIM6 IRX3 FRAS1 EPCAM DAD1 MTMR11 ATP1A1 DKK1 ABCC4 CLU CHST2 LHX1 UNC5B DNAH11
Column: MOL2-16-630-s002.xlsx-S2_MCIP_hits_and_filtering-Unnamed_4

Genes (7): KIT RASSF1 PTTG1IP ESRP1 ESRP2 CHST2 WT1
Column: MOL2-16-630-s002.xlsx-S3_Pyrosequencing-Supplementary_table_S3_Pyrosequencing_assays

Genes (595): PLEKHA5 LIPT1 PIMREG CHAF1A KCTD20 SLC39A7 SEPTIN11 SMC5 FLNA GXYLT2 MTHFSD CTTN SLC67A2 NAP1L1 FBXO11 TMBIM6 SMARCA4 USP10 ANXA11 CTSA RPS25 ARFGAP2 MAP3K7 FHIP1B HDAC7 RARG CYP11A1 PHF21B ST6GALNAC4 CC2D1B CENPI HYCC1 LMAN2L DNA2 VPS39 ACSS2 TSPAN4 TMEM53 PLXNC1 NUP62 TANC1 TMEM14B LRRC34 ZBTB20 GSDMB CIBAR1 TTC21A ZNF221 OS9 XPO1 IDH3B NOL6 PLEKHA1 PNPO ESPL1 PCM1 ZNF410 CSNK1E CCT3 MAVS GTF2IRD2B NCOR1 SQSTM1 PUSL1 CFAP44 UPF3B SHANK3 FGFR1 AFDN SORBS2 SLC25A26 MYOF ISYNA1 MAN2B1 ARHGEF7 SSBP1 TBX4 UBXN2B NQO2 CLN3 PMF1 ALG8 GSG1 ADIPOR1 CD276 SEMA4D OSBPL3 APOBEC3D SCARA3 REV3L JMJD7 CADM1 BDH1 SHROOM4 TMEM184B PPM1A MOSPD1 AK2 DNAH14 MPV17 ZNF821 BCAS3 FKBP1B USP48 DERL2 PHF21A PCYT2 LAS1L APH1A PRLR SLK CNGA1 PTPRF SMIM15 CD44 DNAJB4 MACROH2A1 BDP1 RSPH9 CSGALNACT1 GARS1 CAMK2G SYNRG SNX16 CHRM2 ARHGEF12 TSEN2 MYOT PEDS1 RALY CD99L2 SNAP91 JAKMIP3 ENPP2 CCDC15 ZNF706 NTRK3 SV2A PRKAG1 TINAGL1 FMNL2 SLMAP LIN28B NSFL1C HPS3 DEDD2 EXOC7 PARP2 TPRA1 SPIRE1 DNM1L EML5 MRPS28 M6PR PRUNE1 SAR1A RPS24 SRPK2 GOLGA2 HNRNPA3 SSR1 PLCB2 TM7SF2 SPAG6 ZNF808 HRAS COL16A1 SMAD6 DENND5A CHMP4A MYO9B S100A13 RAB23 CSTF2 FDPS TENT2 FAM110B FXR1 KIAA1328 PPP6R2 ADARB1 GRINA IMMP1L PHLDB1 ATP6V0B ZMYND8 CCDC50 METTL6 NAXD APOC1 ACAD10 ZNF532 WARS1 PARP4 IFT172 TCFL5 LRP8 MARK2 CFAP210 TMEM253 SUN2 KCNJ15 LSR BRME1 TNNT2 C6orf52 SHMT2 LTO1 SMPD2 MED24 TACC1 LPP PDCD5 DNM2 SPTAN1 GSN MACF1 CASTOR1 EEF1D SCRIB FYN CERS2 SMPDL3A ADGRL1 ADTRP TSPAN17 SLC35B1 ZFAND3 N4BP2L2 NADK2 CCDC148 RLF DNAH1 CNIH3 ZC3H7A RABGEF1 ATG10 HNRNPA1 CASK RBFOX2 DDX1 RGS22 MX1 KMT2D POR PORCN RAC1 CCT5 AGPS PABPC1L LRRC40 IDH3G FUS POMT1 RNF217 NBR1 DEMA1 TM6SF2 FBL RAD17 CLTC TUSC3 ACSF2 NDUFB5 STAP2 HNRNPH1 CANX EVL GSAP ROR2 HBP1 CCT7 NELFA CCDC171 HNRNPA2B1 DAB1 BAIAP2 RSRC2 TSPAN19 RGPD8 DHDH EIF4B LMCD1 MICAL3 FABP6 GTF2H2 NDUFA7 ELOC TADA2A GAK KCNK2 EPB41L1 TPK1 OIP5 PAM PDGFA NADK LRRC49 RACGAP1 INPP4A TTC23 KIFC1 TEKT3 TFIP11 PEX16 CARF AKAP9 SBNO1 TUFT1 KRAS ATXN3 PHACTR2 HUWE1 CREM ANO10 PBX2 HLA-A MFN2 TPM1 PM20D2 SNTB2 PIEZO2 ANAPC1 GOSR2 DDX39B ZDHHC13 ARHGEF1 WASHC2C GLYCTK ZNF655 ZNF431 LLGL2 ASGR1 KANSL3 ANKZF1 DEF8 LIAS MPP3 USO1 ZYG11A ZKSCAN5 MTSS1 HGSNAT SPATS2 MROH1 TSGA10 ZNF875 LPIN1 CRYGN LRRC37A2 CTNND1 ARHGEF40 MPDZ FNIP1 RPN2 MEF2D MNMIP1 SPAG9 SIPA1 CUL5 HMGXB3 THOC3 SENP1 RPS2 FAM234A DOCK9 PTGES3L-AARSD1 SPNS1 EFHD2 KHDRBS1 NDUFS3 PLAA MPDU1 SERPINH1 FGFR2 STK24 NCOR2 ITIH4 EPB41L4A ATP6AP2 ETV6 ILKAP MYL6 STOML2 MANBAL ATXN7L3 NPHP1 SLC22A16 TRMT2B DCUN1D2 MORC4 LMBR1L LEF1 RBSN CLHC1 MFAP3L FNBP1 POLG2 EFHC1 CCZ1B DNAJC24 CENPK SYNJ1 CAMK2A TSTD2 DDX31 CRADD HERPUD1 ADAM15 CFAP251 POC5 KRIT1 MYO9A BANP RER1 RUNX2 LRWD1 SLC6A16 SBF1 NEDD4L IGF2BP2 XRRA1 THNSL2 MBNL1 GALNT6 FBXO38 NIT2 CCDC7 MAP2K5 SLC37A3 ZDHHC24 FAM151B ABCD4 CYRIB MEIS2 HEATR1 ELOVL1 ACTN2 PITPNB SMPD4 PRKCA CCDC138 ZRANB1 MPRIP VPS29 KIF1A PACRGL GOLIM4 CCDC91 NRN1 VMP1 ARFIP1 SEC24C TPM3 TEAD1 PPP1R18 GRIN2D PRKAB2 NBEAL2 CAMK1 DENND2B RCC1 SULF2 TMEM182 PDCL2 SKP2 XNDC1N ADAMTS6 CBX2 CELF1 STARD5 PSPH TM7SF3 ATP8B2 RNF175 COA1 AMMECR1L ZNHIT3 MTHFD1 RBPMS XDH TXNL4A TCP1 ULK3 ZFAND5 NUDT22 ABHD11 TMEM106C NBPF8 CD320 ZNF827 RTN2 MAGI2 ZCWPW1 GNPDA2 NDUFA9 PPFIA4 NFATC2IP DUSP18 WDR74 PSAP CPNE1 NT5C2 KIF16B METTL22 EVI5L QRICH2 STKLD1 TBC1D13 SCN8A ESYT2 PIKFYVE MYO6 ARRB2 PARD3 PPT2 TMEM267 RALGPS2 CERS4 LYRM1 ZNF618 GRN DTNBP1 ZNF195 TNC BPHL SLC7A6 GFUS ICAM3 FOXP1 CEP164 AGAP6 STK33 FBF1 CNDP2 TRPM2 TET2 CCSER2 ILF2 MAGI1 TBC1D8 MARCHF7 PABIR3 SPATA1 GLT8D1 LIMCH1 PDE7A EVC DNHD1 CADM4 NBEA ACACA PIK3C2A GEN1 SLC9A5 TKT ZNF10 CDS2 ABCF3 UBE2Q2 NPIPB5 NIN GUSB TPST1 SDCCAG8 FAM149B1 ENO3 YBX3 RELCH TNS1 IFI44 FRRS1 RAPGEF1 HDDC2 PFKM WIPF2 ANKLE2 MEGF11 PLOD1 GNA12 ACSM3 KDELR3 HOXA3 FLNB TJP1 CD46 CDNF YKT6 AKT2 EI24 GIT1 ARHGAP11A CNTNAP1 RIMS1 VEGFA
Column: MOL2-16-630-s002.xlsx-S6_SE-Unnamed_1

Genes (596): SCN8A SNX16 PRKCA GFUS AGPS PLCB2 FNIP1 IMMP1L SLC9A5 LLGL2 ASGR1 TSTD2 SERPINH1 TUSC3 IDH3G PUSL1 ATXN7L3 POR ZNF655 IFT172 POC5 PDCL2 DEMA1 TM7SF3 CNDP2 LIMCH1 MORC4 RGS22 FDPS MEIS2 XPO1 PRKAB2 PRLR ZDHHC24 TXNL4A DTNBP1 NEDD4L LRRC34 HNRNPA1 AKT2 OSBPL3 DNA2 SLC39A7 CCDC15 NBPF8 TANC1 TTC23 EPB41L1 FBXO38 CERS4 ZFAND5 CDNF ZBTB20 SKP2 SMARCA4 TJP1 KHDRBS1 TMEM184B LMCD1 NFATC2IP EVC LMBR1L CLTC WARS1 PNPO NIT2 STARD5 MACF1 CPNE1 ZFAND3 EI24 ACSF2 GRN ESPL1 DNAJB4 MFN2 TM7SF2 DOCK9 JAKMIP3 CCDC171 SDCCAG8 ADAM15 INPP4A RPS25 SEMA4D CELF1 EEF1D RCC1 ADAMTS6 TNS1 CD44 TSGA10 SLC6A16 EFHC1 ADIPOR1 UBE2Q2 KRIT1 MAP3K7 MARK2 HPS3 STK33 TPM1 WDR74 CENPI RPS2 LYRM1 EVI5L MYOF BDP1 ZNF221 PIKFYVE ADGRL1 FAM149B1 LEF1 NDUFA9 TRPM2 HLA-A HNRNPH1 VMP1 HERPUD1 PORCN GSAP ANKZF1 TSPAN19 KIF1A TMEM14B TPK1 PEX16 THNSL2 FAM151B NBR1 SLK PLEKHA5 CREM HMGXB3 RNF217 MBNL1 LMAN2L LPP DNAH14 NBEAL2 SMPD2 SSR1 NRN1 VPS39 SLMAP MATR3 PARP2 STAP2 PHF21B HGSNAT MED24 ITIH4 ZCWPW1 FUS KMT2D ARHGAP11A TMEM182 MYO9B ZNF808 NT5C2 NPIPB5 TBC1D13 CCT5 XRRA1 HDAC7 LRWD1 PDE7A CDS2 TSPAN17 METTL22 CASTOR1 APOC1 HNRNPA3 SPATA1 TMEM53 SUN2 PAM ATXN3 COA1 ETV6 RAPGEF1 RTN2 ESYT2 TPST1 RBFOX2 TPM3 LRP8 PDCD5 C6orf52 CRADD ZNHIT3 FNBP1 KCNJ15 CCDC148 NSFL1C CCDC7 PARP4 FMNL2 FHIP1B CNGA1 PLEKHA1 FABP6 EIF4B ANKLE2 HRAS SYNJ1 FLNA TEAD1 FXR1 TMBIM6 PPT2 USO1 KRAS LPIN1 HOXA3 FBXO11 PMF1 TET2 TRMT2B SPATS2 PBX2 SMAD6 ELOC GTF2H2 FGFR1 MPDU1 CYRIB EXOC7 ARHGEF1 ARFIP1 DAB1 RARG MEGF11 GRINA XDH CAMK2G APH1A AGAP6 C8orf44-SGK3 CAMK2A ANXA11 ILKAP RAC1 MAN2B1 WIPF2 SV2A SHROOM4 SSBP1 CSNK1E NAP1L1 ISYNA1 NUDT22 HEATR1 CNIH3 KDELR3 FGFR2 CC2D1B PARD3 TACC1 CADM1 CANX GSN NIN RPN2 CCDC138 SMC5 CD99L2 TCP1 DCUN1D2 SMIM15 PABPC1L CCSER2 SHMT2 ZC3H7A DNM1L TCFL5 SPAG6 MPP3 OIP5 TNC RBPMS ST6GALNAC4 CHRM2 PTGES3L-AARSD1 GUSB SNAP91 KCNK2 ADTRP TMEM267 SAR1A NPHP1 DNAH1 NDUFS3 ZNF827 SENP1 CTTN RALY CRYGN UBXN2B ZNF410 CAMK1 DUSP18 VPS29 ATG10 NQO2 ARHGEF7 MTSS1 LRRC49 NADK2 YBX3 IDH3B ZNF195 TBX4 GSDMB DERL2 ZRANB1 CERS2 DDX39B ANO10 RSRC2 ACACA LIN28B SLC7A6 TTC21A CTSA QRICH2 IGF2BP2 PHACTR2 GEN1 KIAA1328 ARHGEF12 BANP SLC25A26 AMMECR1L OS9 GXYLT2 MYOT CARF DNM2 THOC3 SPTAN1 ZNF875 SLC35B1 APOBEC3D EVL GNPDA2 CCT3 KIF16B PEDS1 RSPH9 RLF TMEM106C LIPT1 CHAF1A LRRC40 BDH1 SORBS2 ATP8B2 AK2 ATP6V0B ZMYND8 ACAD10 COL16A1 SBNO1 TINAGL1 HNRNPA2B1 DEDD2 MPDZ HUWE1 GLT8D1 LIAS CCDC91 PPP1R18 ZNF821 ZNF10 CENPK MPV17 TPRA1 CNTNAP1 MYO9A CFAP44 NDUFA7 KANSL3 SLC67A2 GOLIM4 ZNF706 GSG1 RACGAP1 GOLGA2 SYNRG CIBAR1 USP10 PACRGL HYCC1 CUL5 PHLDB1 FLNB ALG8 RER1 MEF2D YKT6 NELFA CFAP210 HDDC2 MYO6 CSGALNACT1 CHMP4A CD46 NCOR2 RUNX2 PCM1 FKBP1B EPB41L4A ELOVL1 KIFC1 MANBAL NAXD CEP164 CASK MFAP3L SMPD4 POLG2 RPS24 STOML2 ABHD11 CCDC50 TNNT2 RELCH SHANK3 TSPAN4 TKT GAK RNF175 ZYG11A MICAL3 CBX2 CD276 LTO1 ZNF431 CFAP251 ILF2 SPIRE1 GLYCTK FBL PABIR3 FRRS1 GRIN2D CCZ1B MOSPD1 DENND2B TSEN2 ANAPC1 BORCS8-MEF2B DEF8 SQSTM1 ENO3 RIMS1 ARFGAP2 GOSR2 PPP6R2 STK24 NCOR1 TENT2 N4BP2L2 MYL6 CYP11A1 SPAG9 DENND5A ABCF3 ICAM3 LRRC37A2 SIPA1 ACTN2 PRUNE1 USP48 WASHC2C M6PR PFKM FAM110B FAM234A CLN3 ARHGEF40 MNMIP1 PITPNB TUFT1 MTHFSD AFDN PHF21A NDUFB5 ACSS2 NADK NOL6 IFI44 DDX31 CADM4 GNA12 POMT1 METTL6 MAVS RAB23 MAP2K5 GALNT6 VEGFA BAIAP2 SCARA3 MX1 JMJD7 ZNF618 S100A13 RABGEF1 MPRIP LSR PCYT2 RBSN ABCD4 TFIP11 ATP6AP2 ZDHHC13 EML5 PLAA MACROH2A1 NBEA LAS1L CLHC1 SEC24C BPHL MAGI1 MAGI2 CSTF2 PLXNC1 ACSM3 NUP62 PPFIA4 GIT1 MTHFD1 GTF2IRD2B BCAS3 GCNT4 PIEZO2 MRPS28 SULF2 ULK3 DDX1 ENPP2 SPNS1 FYN PDGFA KCTD20 EFHD2 FBF1 PSPH AKAP9 PTPRF ROR2 RGPD8 ADARB1 PRKAG1 HBP1 ZNF532 CD320 NTRK3 SLC37A3 TM6SF2 CTNND1 PM20D2 SCRIB TEKT3 MROH1 SMPDL3A PSAP DHDH BRME1 DNAJC24 BOLA2-SMG1P6 TBC1D8 DNHD1 TMEM253 SNTB2 UPF3B FOXP1 CCT7 SLC22A16 PIMREG SRPK2 RAD17 ARRB2 ZKSCAN5 STKLD1 SBF1 PLOD1 REV3L PPM1A TADA2A PIK3C2A RALGPS2
Column: MOL2-16-630-s002.xlsx-S6_SE-Unnamed_2

Genes (62): TMEM87A APH1A PCM1 NAT1 LONP1 TCF3 TINAGL1 HNRNPC YKT6 BDP1 ZYG11A THRB GSN ESCO1 SLC25A30 SSR1 FGFR2 KANSL1 DMKN CACNA2D3 TPM1 FNIP1 DERL2 ADAM15 LMAN2L FGFR1 NFATC2IP EI24 ALG3 POLE3 RPLP0 VEGFA GALNT7 GOLGA2 NBPF26 ESPL1 TRMT2B RELCH KCNJ15 RER1 ADAP2 PARP4 CD44 CHCHD2 TROAP CD99L2 CTTN SLC39A14 CFAP36 DNM1 ANXA11 LMBR1L KRTCAP2 SKP2 EPB41L1 ACLY HNRNPU TMBIM6 FKBP10 RANBP3 UBE2Q2 CERS4
Column: MOL2-16-630-s002.xlsx-S7_MXE-Unnamed_1; MOL2-16-630-s002.xlsx-S7_MXE-Unnamed_2

Genes (43): GATD3 SHISA5 HAX1 PYCR1 VPS28 EFHC1 DPH1 C21orf58 VIM RIN1 ATXN2L UNC45A GSDMD RPAIN SAP30BP TMEM120A RPLP0 UBXN6 VPS51 DCLRE1B ESYT3 SKIC2 RPL12 TRABD GAPDH ZFAND2B HSF4 GMPPA OSBPL7 POMT2 ATXN7L2 MYL6 ELMOD3 BAX DDX52 RPL18 IL17RC ACADVL SEC13 CFB GRINA ZNF655 FAM234B
Column: MOL2-16-630-s002.xlsx-S8_RI-Unnamed_1; MOL2-16-630-s002.xlsx-S8_RI-Unnamed_2

Genes (11): CLTC SCRIB FGFR2 ENAH SPAG9 NT5C2 CD44 NPHP1 RAC1 LEF1 SLK
Column: MOL2-16-630-s002.xlsx-S10_Targets-Supplementary_table_S10_Putative_ESRP2_targets

Paper: PMC8807366
